Paper: PMC7516088
Gene lists read by software from the paper's tables and supplementary files (Rummagene). Names were converted to human gene symbols, whatever the organism studied; row order is not kept.

Column: keaa017_supplementary_data.docx-4-Unnamed_0
Caption: on a scale from one to five, resulting in a total score of 5–25 (**Supplementary Table S1**)  Click here for additional data file
Genes (9): CCL2 CXCL10 CXCL11 CXCL13 EZR IL6 IL7 STS TNFSF13B
